Paper: PMC5617481
Source: Rummagene, which extracts columns of genes from supplementary tables. Genes are given as human symbols even where the study used another organism, and not in the table's order.

Column: oncotarget-08-61998.nxml--Upregulated
Caption: breast cancer in situ samples and the 5 normal samples showed different distribution (Figure **1**)  The top 10 most up and downregulated genesgeneNamesCIDEALEPTIMP4GPD1TUSC5PLIN4ACVR1CHSPB7PCOLCE2CIDEC
Genes (10): SDC1, RRM2, TFAP2B, KMO, COL10A1, PCLAF, S100P, CEACAM6, GJB2, COMP

Column: oncotarget-08-61998.nxml--Unnamed_3
Genes (10): GPD1, HSPB7, PLIN4, CIDEA, ACVR1C, PCOLCE2, CIDEC, TRARG1, TIMP4, LEP
